Paper: PMC7882374
Gene lists read by software from the paper's tables and supplementary files (Rummagene). Names were converted to human gene symbols, whatever the organism studied; row order is not kept.

Column: TCA-12-462-s001.docx-0-Gene_Symbol
Caption: assay. 7 , 9 The Oncomine Dx Target Test panel included 46 genes (Table **SS1**)  Table S1. List of genes searched for in the Oncomine Dx Target Test  Click here for additional data file
Genes (46): FGFR3 AXL ETV1 MAP2K1 EGFR KIT NRAS FGFR1 PIK3CA JAK3 MET GNA11 FGFR2 ERBB4 GNAQ ETV5 NTRK2 JAK2 SMO ABL1 IDH1 JAK1 ALK ETV4 NTRK3 ERG HRAS ESR1 PDGFRA AR CTNNB1 DDR2 RET MAP2K2 PPARG KRAS IDH2 ERBB2 AKT1 ROS1 CDK4 ERBB3 MTOR RAF1 BRAF NTRK1
